Paper: PMC10824790
Source: Rummagene, which extracts columns of genes from supplementary tables. Genes are given as human symbols even where the study used another organism, and not in the table's order.

Column: 41598_2024_52606_MOESM9_ESM.xlsx-Copynumbers_of_selected_genes-Gene
Genes (259): ABCA2, ACTB, ADAM17, ADAMTS2, ADGRL1, ADRB2, AKT1, ALDH1B1, AMOTL1, ANKRD45, ANO3, ANP32A, AOX1, AP3B1, ARID1B, ASB3, AXIN2, BANP, BCKDHB, BCL11A, BCL2, BRD3, CA5A, CACNG4, CASZ1, CBR1, CCDC171, CCL3, CCND2, CCNE2, CCR1, CCR6, CD48, CD55, CD83, CDKAL1, CDKN1A, CEBPB, CERS6, CHD9, CLCF1, CLDN14, CNTNAP3, COL11A1, COL15A1, COL1A2, COLEC11, COMMD1, CORIN, CPEB2, CPNE8, CSMD2, CSTF3, CTBP2, CTNNA1, CTNNA2, CXCL9, DCC, DEF6, DGKD, DMGDH, DNAH14, DNAH2, DNAH5, DNAH6, DNAJC18, DNM3, DNMT3A, DUSP8, DYRK1A, EFEMP1, EIF2S1, ELMOD2, ENOX1, EPC2, EXOC3L4, FAM133B, FGF9, FLT3LG, FLVCR2, FOXF2, FRZB, FZD3, GABRA5, GALNT11, GALNTL6, GAN, GASK1B, GATA3, GLG1, GLS, GLYATL2, GNLY, GPC1, GRIP2, HBP1, HDAC9, HERC1, HIVEP1, HOXB8, HS3ST5, IGF1R, IGFBP3, IL2RB, IL7, IMPG1, IRF2BP2, IRF4, IRS2, JAK2, JAM3, KCNC3, KCND2, KCNH2, KCNIP4, KCNK9, KCNT1, KDM6B, KHDRBS2, KIF6, KIR3DS1, KIRREL3, KLHL14, KLRB1, KRTAP9-1, LCT, LHX4, LMBRD2, LRRTM4, MAPK14, MCUB, MIPOL1, MME, MMRN1, MSI1, MSR1, MSRB3, MTNR1B, NAA50, NBEA, NCMAP, NCOR1, NCOR2, NDFIP1, NELL2, NFATC1, NFIB, NFKB1, NLRX1, NOG, NOVA1, NR2C1, NR2F1, NR2F2, NUMBL, OPRL1, OR10H4, OR2AG1, OR5M3, OR8U3, OR9K2, PAX7, PCCA, PCSK5, PGD, PHACTR1, PHF21A, PHF23, PICALM, PLA2G4A, PLCXD1, PLD1, POLD1, POU2F2, PRDM2, PRKAB2, PRKN, PRRC1, PTGER4, PTGR3, PTGS2, PTPRN2, PTPRT, QKI, RAB20, RAD50, RCOR1, ROPN1L, RUNDC3B, RUNX1T1, RUNX3, SCMH1, SCNN1B, SCUBE2, SDK1, SERTAD4, SH3RF3, SHANK1, SHH, SHISA9, SLC27A6, SLC2A5, SLC44A3, SLC6A6, SMAP1, SMARCA2, SMIM13, SMURF1, SORCS3, SOX5, SPATA17, SPON1, SUB1, SUCLA2, SULT2A1, SUN1, SVOPL, SYCP1, TAF4, TAPBP, TBK1, TBX21, TCF12, TCF7L2, TGIF1, THAP4, THBS2, TLR3, TM2D3, TMEM117, TMEM190, TNFAIP2, TNFAIP3, TNFSF13B, TNNI1, TREM2, TRIO, TRPC4AP, TSPEAR, TULP4, TYROBP, U2AF2, UGT1A6, UGT8, UNCX, USP15, USP30, USP7, VSTM4, WDPCP, WDR25, ZBTB17, ZBTB7A, ZBTB7B, ZDHHC21, ZEB2, ZNF423, ZNF467, ZRANB1

Column: 41598_2024_52606_MOESM9_ESM.xlsx-Overlapping_genes-Gene_symbol
Genes (1649): A1CF, AARSD1, ABCB5, ABCC1, ABCC2, ABCG2, ABHD10, ABHD12, ABLIM1, ABLIM3, ABTB2, ACADL, ACAT1, ACKR5, ACO2, ACOT12, ACSL1, ACSL6, ACTA2, ACTR2, ACYP2, ADAM11, ADAM9, ADAMTS12, ADAMTS16, ADAMTS17, ADAMTS18, ADAMTS19, ADAMTSL1, ADAMTSL3, ADARB2, ADGRV1, ADIPOQ, ADISSP, ADK, ADNP, ADPGK, ADPRM, ADTRP, AFAP1L1, AFAP1L2, AFF1, AFF4, AFG2A, AFTPH, AGBL3, AGO3, AHCYL1, AHR, AHSA1, AKAP6, AKAP7, AKR1A1, AKR1C3, AKR1C4, ALCAM, ALDH1L2, ALDH8A1, ALG5, ALPL, ALX3, AMN1, AMY2B, ANGPTL7, ANKIB1, ANKRD12, ANKRD16, ANKRD28, ANKRD45, ANO3, ANO4, ANP32A, ANTXR2, AOPEP, AOX1, AP1G1, AP5M1, APC, APCDD1, APOB, APP, AQP9, AQR, ARCN1, AREL1, ARF3, ARF4, ARFGAP1, ARFIP1, ARHGAP15, ARHGAP21, ARHGAP29, ARHGAP9, ARHGEF3, ARHGEF37, ARID1A, ARID1B, ARL15, ARL4D, ARMC3, ARSB, ASAP1, ASAP2, ASAP3, ASB14, ASB16, ASB2, ASH2L, ASS1, ASTN2, ATG10, ATG4B, ATM, ATOH8, ATP10A, ATP12A, ATP13A3, ATP23, ATP5F1E, ATP5IF1, ATP6V0A1, ATP6V1C1, ATP6V1D, ATP8B1, ATPAF1, ATRN, ATXN7, AVIL, AVL9, B3GALNT2, B3GLCT, B3GNT2, B4GALNT1, B4GALNT3, BACH2, BAMBI, BANP, BARD1, BAZ1A, BAZ2A, BBS4, BBS9, BBX, BCAS3, BCL2L13, BDP1, BFSP2, BICC1, BIRC7, BMAL1, BMPER, BNIPL, BOC, BPIFB2, BPIFB6, BRD1, BRINP2, BRMS1L, BTBD1, BTBD10, BTNL2, BTRC, BUB1B, C1QBP, C1QL1, C1RL, CA12, CA5A, CA6, CAB39, CACNA1C, CACNA1E, CACNA1G, CACNA2D3, CACNB4, CADM1, CADM2, CADPS2, CALM1, CALN1, CALR, CAMK1D, CAMTA2, CAP1, CAPN7, CARD14, CASC3, CAT, CAV1, CAVIN1, CBLB, CBX5, CCDC141, CCDC152, CCDC28B, CCDC39, CCDC40, CCDC43, CCDC54, CCDC59, CCDC70, CCDC80, CCDC85A, CCDC88A, CCNT2, CCSER1, CCT6A, CD109, CD14, CD47, CD48, CD53, CD83, CD86, CD9, CD96, CDADC1, CDC27, CDC42, CDC42BPA, CDC42BPB, CDC42SE1, CDC42SE2, CDC6, CDCA5, CDH10, CDH18, CDH2, CDK12, CDK14, CDK4, CDK6, CDKAL1, CDNF, CECR2, CELA3B, CENPL, CENPU, CEP112, CEP120, CEP162, CEP68, CEP83, CFAP206, CFAP276, CFAP299, CFAP36, CFAP43, CFAP52, CFAP92, CFDP1, CFL2, CFLAR, CHADL, CHCHD2, CHCHD5, CHCHD6, CHDH, CHERP, CHKB, CHMP2B, CHMP4C, CHPT1, CHST10, CHST3, CHUK, CIBAR2, CIDEA, CKM, CKMT2, CLASP1, CLCC1, CLDN14, CLDND1, CLHC1, CLIC4, CLIC5, CLN6, CLP1, CLPTM1L, CLSTN1, CMPK1, CMSS1, CNR2, CNTNAP5, COBLL1, COG3, COG6, COL27A1, COL4A4, COL6A5, COL8A1, COL9A3, COLGALT2, COLQ, COMMD1, COMMD7, COPG2, CORIN, COX10, COX20, COX4I1, CPEB3, CPNE1, CPSF3, CPT2, CPTP, CRADD, CRAT, CSAD, CSDC2, CSF1R, CSMD1, CSMD2, CSNK1A1, CSNK1G2, CSRNP3, CSTF3, CTDSP2, CTDSPL2, CTNNA1, CTPS1, CTSF, CTSK, CTSS, CTSZ, CTTNBP2, CTU2, CUBN, CUL5, CUTC, CUX1, CWH43, CXCL16, CYBA, CYP4X1, CYRIA, CYSTM1, CYTH3, DAAM1, DACH1, DACT1, DAGLB, DAP, DARS1, DARS2, DAZAP1, DBF4, DBF4B, DCBLD2, DCC, DCDC2B, DCLK1, DCLK3, DDHD1, DDHD2, DDX39A, DDX50, DELE1, DENND2B, DENND2C, DENND4C, DENND6A, DESI2, DGKB, DGKI, DIDO1, DIP2C, DIS3L2, DISC1, DISP3, DLEU7, DLX2, DNAH11, DNAH12, DNAH5, DNAH6, DNAI4, DNAJC11, DNAJC17, DNAJC18, DNAJC5, DNAJC6, DNAJC8, DNASE1L3, DNM3, DNMBP, DNMT3B, DOCK10, DOCK5, DOCK8, DOP1B, DPH6, DPM1, DPYD, DPYSL3, DRG2, DSG2, DSN1, DTD1, DTYMK, DUSP18, DYNC1LI1, DYNC2LI1, DYRK1A, E2F3, EAF2, EAPP, EBF1, EBF4, ECHDC2, ECSCR, EDN3, EDRF1, EFCAB10, EFCAB11, EFCAB14, EFEMP1, EFNA5, EFTUD2, EGR1, EHBP1, EHF, EIF1B, EIF2S1, EIF3H, EIF4A3, ELMOD1, ELMOD3, ELOVL2, ELOVL3, ELP4, EML5, EML6, EMSY, ENC1, ENKUR, ENO1, ENPP1, ENSA, ENTPD6, ENTREP2, EP300, EPB41, EPB41L4A, EPHA3, ERC2, ERCC2, ERICH1, ERLIN1, ESR1, ESR2, ETF1, EXOC4, EYA3, EZH1, EZR, FABP12, FAM13A, FAM221A, FAM3B, FANCC, FANCG, FANCL, FASTKD5, FAT3, FBN2, FBXL20, FBXO2, FBXO39, FBXO44, FBXO6, FCF1, FCGR1A, FCHSD2, FCMR, FCRL1, FER, FER1L6, FGD6, FGF1, FGF22, FGF5, FGR, FHIT, FILIP1L, FKBP14, FKBP15, FKBP4, FKBP8, FLNB, FLT1, FMC1, FMN2, FMNL2, FNBP1, FNDC3A, FNDC3B, FOXN1, FOXP1, FREM2, FRMD3, FRMPD1, FRMPD2, FRY, FSTL4, FTO, FUT8, FXR1, FYB2, FZD2, GAA, GABARAPL2, GABPB2, GABRB1, GALNS, GALNT14, GAREM1, GARIN2, GAS2, GBF1, GCHFR, GCNT2, GCSAML, GDF11, GDI2, GFOD1, GFRA1, GGCX, GHR, GID4, GID8, GIMAP8, GINS1, GINS2, GJC1, GLI1, GLI3, GLIS1, GLRA3, GLS2, GLT8D1, GLYATL2, GMEB2, GMFG, GNA14, GNAL, GNAO1, GNAQ, GNAS, GNPTAB, GOLM2, GP1BA, GPATCH8, GPBP1L1, GPC6, GPHN, GPR135, GPR15, GPR157, GPR160, GPR179, GPR84, GPS1, GPSM2, GRAMD1C, GRIA2, GRIK1, GRIK4, GRIP1, GRM7, GRPEL2, GSAP, GSDMA, GSDME, GSE1, GSN, GSPT1, GSTO1, GTPBP4, GUCY2C, GYS2, H2AC18, H4C14, H4C16, H6PD, HARS1, HARS2, HAT1, HAUS6, HBEGF, HCFC2, HDAC4, HDAC9, HDLBP, HEATR3, HEATR5A, HEPACAM2, HERPUD2, HIGD1B, HIPK2, HIVEP1, HIVEP3, HK1, HMCN1, HMGA2, HNRNPA0, HNRNPR, HNRNPU, HNRNPUL1, HOXB13, HOXC13, HOXC4, HOXD3, HOXD4, HP1BP3, HPCAL1, HPSE2, HRC, HRG, HSF5, HSP90AA1, HSPA12B, HSPA4, HSPA9, HTRA4, HUS1, HYCC1, IAPP, IARS2, IBSP, ICA1, ICE1, IDI1, IDNK, IFT122, IFT88, IGF1, IGF1R, IGIP, IGSF3, IKZF2, IKZF3, IL17B, IL17RD, IL17REL, IL18RAP, IL1A, IL1RN, IL22RA1, IL23A, IL37, IL5, IL9, ILDR1, IMPA1, IMPA2, INCA1, INO80, INSC, INSM2, INTS11, INTS6, INTS8, IP6K1, IP6K3, IPO7, IQCC, IRAK3, IRS1, IRX2, IRX5, ITCH, ITFG2, ITGA11, ITGA6, ITGA7, ITGB1BP1, ITGB8, ITPKB, ITPR2, JAK1, JAK2, JAKMIP2, JAZF1, JCAD, JKAMP, JUND, KANSL1, KANSL1L, KANSL2, KASH5, KAT7, KBTBD2, KCNAB1, KCNC1, KCNIP4, KCNMA1, KCNQ1, KCNT2, KCTD10, KCTD16, KCTD2, KCTD6, KDELR2, KDM3A, KDM3B, KIAA0513, KIAA0586, KIAA1549, KIF12, KIF16B, KIF18B, KIF1C, KIF3A, KIF6, KIR3DL1, KISS1R, KIZ, KL, KLC2, KLC3, KLF13, KLF14, KLF3, KLF7, KLHL20, KLHL24, KLHL27, KLHL29, KLHL3, KLK1, KLK10, KLK11, KLK9, KPNA6, KPNB1, KRT2, KRT23, KRT31, KRT33A, KRT33B, KRT34, KRT37, KRT73, KRTAP27-1, KRTAP9-1, L3HYPDH, L3MBTL2, LAMB1, LASP1, LCA5L, LCLAT1, LCORL, LDAH, LDHB, LDLRAD3, LDLRAD4, LEMD3, LGALS9, LGALSL, LGR4, LGR6, LGSN, LHFPL6, LMO7, LMOD1, LMTK1, LMX1A, LNP1, LNPK, LOX, LPCAT3, LRGUK, LRIF1, LRP1B, LRRC30, LRRC3B, LRRC3C, LRRC8A, LRRK2, LRRTM2, LSM11, LSM12, LUC7L2, LURAP1L, LYPD8, LYSMD1, LYZL1, LZTS3, MACF1, MACROD2, MACROH2A1, MACROH2A2, MADCAM1, MAEA, MAGI1, MAN2A2, MAP2K2, MAP2K4, MAP3K14, MAP3K4, MAP3K5, MAP3K7CL, MAP6, MAPK4, MAPKAPK2, MAPRE3, MARCHF3, MARCHF8, MARCHF9, MARCO, MARK4, MASP1, MASP2, MAST2, MAST3, MAT2A, MATCAP2, MATR3, MBD4, MCCC1, MCF2L2, MCL1, MCM8, MCPH1, ME1, MECOM, MED1, MED11, MED24, MED27, MEF2A, MEGF10, MEGF6, MEGF9, MEIOC, MEIS1, MEPE, MET, METAP1D, METTL15, METTL25, MFN2, MFSD2A, MGA, MGAT4A, MGAT5, MGMT, MIA3, MIB1, MICAL3, MICU1, MIIP, MIMS1, MINAR2, MKLN1, MKNK1, MKNK2, MKRN2, MKRN3, MLLT11, MLPH, MME, MN1, MOB3A, MOB3C, MOCS3, MORC2, MOXD1, MPHOSPH8, MPPED2, MRPL45, MS4A15, MS4A5, MSRB3, MTARC2, MTCL1, MTERF4, MTHFD1, MTIF2, MTOR, MTURN, MVD, MXI1, MYBPC1, MYCBP2, MYH10, MYL10, MYLIP, MYO1A, MYO1D, MYO5B, MYO7A, MYRIP, MZT2B, NADK, NAPG, NASP, NAV2, NBEA, NCEH1, NCKAP5, NCOR2, NDFIP1, NDRG3, NDUFA12, NDUFV2, NEB, NECTIN3, NEDD9, NEK4, NELFCD, NEMP1, NEUROG1, NFIA, NFKBIA, NFRKB, NFYB, NFYC, NGLY1, NHLRC3, NHSL3, NIM1K, NINJ2, NISCH, NIT2, NLRC5, NLRP12, NLRP3, NMNAT3, NMS, NOPCHAP1, NOS2, NOVA1, NOX3, NPAS3, NPAS4, NPAT, NPC1, NPEPPS, NPPC, NPTX2, NRG2, NRN1, NRXN1, NRXN2, NRXN3, NSD3, NSMCE2, NSUN4, NTN1, NTNG1, NTNG2, NUBPL, NUFIP1, NUP214, NUP42, NUP43, NWD1, NWD2, OAZ2, ODF1, OGDHL, OGFOD1, OLA1, OLFM2, OPA1, OR10H4, OR2AG2, OR2B11, OR2C3, OR2Z1, OR5M9, OR6C75, OR8B12, OR9K2, ORC1, ORC3, ORMDL3, OSBPL6, OSBPL9, OSTN, OXCT1, P2RY2, PABPC1, PACRGL, PACS1, PACSIN2, PAICS, PAIP2, PALS2, PANK2, PAPPA2, PARP4, PARPBP, PARVA, PASK, PAX1, PBRM1, PCBD2, PCDH1, PCDH12, PCDHA2, PCDHA3, PCDHA4, PCDHAC2, PCDHB1, PCDHGC3, PCED1B, PCMT1, PCNX1, PCSK2, PCSK5, PCYOX1L, PDE11A, PDE4DIP, PDGFC, PDIA6, PDK1, PDZK1IP1, PELI1, PELP1, PES1, PEX7, PFDN1, PFKFB4, PGM5, PGPEP1, PHACTR1, PHACTR2, PHACTR3, PHACTR4, PHF11, PHKG1, PHLDB2, PHOSPHO1, PI4KB, PIBF1, PID1, PIEZO1, PIEZO2, PIGK, PIGL, PIGN, PIGR, PIK3CD, PIK3R3, PIKFYVE, PIP4K2A, PIP5K1A, PITPNM3, PITX3, PIWIL2, PKD2L1, PKN1, PLA2G5, PLA2G6, PLCB1, PLCH2, PLCL1, PLD2, PLEKHA2, PLEKHA8, PLEKHF1, PLEKHH2, PLG, PLGRKT, PLOD1, PLPP5, PLPPR5, PLXNC1, PNPT1, PNRC2, POGLUT3, POLL, POLR1B, POLR1G, POLR2G, POLR3G, POMT1, POU2F1, PPARGC1B, PPAT, PPFIA3, PPFIBP1, PPIC, PPP1R12B, PPP1R13L, PPP1R17, PPP1R3C, PPP1R8, PPP1R9A, PPP2CA, PPP2R2B, PPP2R3C, PPP2R5B, PPP2R5C, PPP3CA, PPP3R1, PPP4R1, PPP4R3B, PRDM6, PRDM8, PRDX1, PRELID3B, PREP, PREX2, PRICKLE2, PRKAG3, PRKAR1B, PRKCA, PRKCE, PRKCZ, PRKD1, PRKD2, PRKG1, PRKRA, PRMT6, PRORP, PRPF19, PRPF38A, PRR16, PRR5, PRSS12, PRUNE1, PSD2, PSMA6, PSMC1, PSMD4, PSME4, PSPH, PTAFR, PTCH1, PTGES3, PTGR1, PTPA, PTPN1, PTPN2, PTPN4, PTPRA, PTPRF, PTPRG, PTPRM, PTPRT, PTPRZ1, PURA, PUS7, PVALB, PYGB, R3HDM1, R3HDM2, RAB11FIP2, RAB14, RAB17, RAB1A, RAB27B, RAB31, RAB3B, RAB42, RAB5B, RAB7B, RACGAP1, RAD23A, RAD50, RAD51B, RAD54B, RAF1, RALB, RALBP1, RALGAPA1, RANBP17, RANGAP1, RAP1GAP, RAPGEF1, RAPGEF5, RAPGEF6, RAPGEFL1, RARB, RARS2, RASSF3, RBBP8, RBFOX2, RBM12, RBM18, RBM25, RBM27, RBM47, RBM5, RBM6, RBMS2, RCAN1, RCC1, RCL1, RCOR1, RDH16, RECK, REEP1, REEP3, REEP5, RETSAT, RFC4, RFNG, RFWD3, RGL1, RGS16, RHBDD1, RHOH, RIC3, RIN2, RIOK3, RIPPLY3, RLF, RMND5A, RNF14, RNF145, RNF166, RNF169, RNF180, RNF181, RNF216, RNF220, RNF24, RNF43, RNGTT, RNLS, RNMT, RNPEP, RPA2, RPE65, RPH3A, RPIA, RPL11, RPL14, RPP30, RPS26, RPS27A, RPS6KA1, RPS6KA5, RRAGA, RRP1, RSU1, RTF1, RTN1, RTN4, RUBCN, RUFY2, RUMY1, RUNDC3A, RUNDC3B, RUNX2, RXFP2, RXFP3, RYBP, S100A13, S100A16, SAMD3, SAXO1, SBNO2, SCAF4, SCEL, SCFD2, SCGB3A2, SCIN, SCMH1, SCN2A, SCN3A, SCN8A, SCNM1, SCO1, SCP2, SCRN1, SCRN3, SCUBE1, SDK1, SEC24A, SELENBP1, SELENOP, SEMA3A, SEMA6C, SENP2, SEPTIN2, SEPTIN7, SEPTIN8, SERAC1, SERPINE3, SESN2, SETDB1, SETDB2, SF1, SFMBT1, SGK1, SGMS1, SGMS2, SGO2, SGPL1, SGSH, SH3BP5, SH3GL3, SH3TC2, SHB, SHC2, SHC3, SHISAL2A, SHLD1, SHLD2, SHMT1, SHROOM1, SIGLEC1, SIL1, SIM2, SIRAL2, SKAP1, SKI, SLAMF1, SLC17A5, SLC17A9, SLC1A2, SLC1A3, SLC23A1, SLC23A2, SLC24A2, SLC24A3, SLC25A16, SLC25A17, SLC25A20, SLC25A26, SLC25A48, SLC26A11, SLC26A3, SLC2A12, SLC2A13, SLC31A1, SLC35A1, SLC35D4, SLC35E1, SLC39A14, SLC41A2, SLC45A2, SLC4A1, SLC4A8, SLC4A9, SLC5A9, SLC6A9, SLC9A1, SLC9A4, SLIT2, SLMAP, SMAD5, SMAD9, SMAP1, SMARCAD1, SMARCAL1, SMCHD1, SMG7, SMG9, SMIM13, SMNDC1, SMUG1, SMURF1, SNCAIP, SNED1, SNRPN, SNTB1, SNU13, SNUPN, SNX13, SNX16, SNX31, SNX5, SNX6, SNX7, SOD1, SORCS1, SORCS3, SOWAHA, SOX30, SOX5, SP4, SPAG4, SPATA13, SPATA16, SPATA17, SPCS1, SPEF1, SPIN1, SPIRE2, SPOCK1, SPPL3, SPRED2, SPRYD4, SPTB, SPTBN4, SPTBN5, SPTSSA, SRBD1, SRFBP1, SRGAP2, SRGN, SRP72, SRRM4, SRSF10, SRSF4, ST3GAL5, ST3GAL6, ST6GAL1, ST6GALNAC5, ST7, STAM2, STARD13, STAT2, STIL, STIM2, STING1, STK25, STK31, STK39, STMND1, STOX1, STRIP1, STX1B, STX5, STX8, STXBP3, STXBP5, STXBP5L, SUCLG1, SULT1E1, SUMF2, SUOX, SUPT3H, SUPV3L1, SV2B, SVIL, SWAP70, SYNDIG1, SYNE1, SYNE2, SYNJ2, TACC1, TAF12, TAF13, TAF4, TAGLN3, TAL1, TAMM41, TANC2, TAOK1, TARDBP, TASP1, TBC1D16, TBC1D23, TBC1D30, TBCE, TBPL1, TCF20, TCF4, TCF7L1, TCFL5, TCN2, TDRD15, TDRD7, TEF, TENM3, TEP1, TES, TESK2, TEX14, TEX50, TEX55, TFEC, TGFBI, TGFBR1, TGM1, TGM3, TGM6, THADA, THAP12, THAP4, THAP7, THBD, THEM5, THEMIS2, THG1L, THNSL2, THRB, TIMM17A, TIPARP, TIPE2, TLK2, TLX3, TMBIM4, TMC2, TMCC1, TMEM108, TMEM117, TMEM131, TMEM132D, TMEM150A, TMEM156, TMEM163, TMEM167B, TMEM174, TMEM231, TMEM234, TMEM26, TMEM38A, TMEM38B, TMEM45B, TMEM69, TMEM87A, TMEM87B, TMOD4, TMX4, TNFAIP3, TNFRSF8, TNFSF4, TNIP3, TNR, TNRC6B, TNS4, TOMM22, TOMM70, TOP2A, TP63, TP73, TPCN2, TPGS1, TRABD2B, TRAF3, TRAF6, TRAPPC2L, TRIM33, TRMT6, TRNAU1AP, TRNP1, TRPM4, TSGA13, TSHB, TSHZ2, TSPAN2, TSPAN31, TSPAN9, TTC28, TTC3, TTC7B, TTL, TTLL2, TTLL7, TTLL8, TUBA3C, TUBA3E, TUBB1, TUT4, TXNDC11, TXNDC15, TXNRD1, TXNRD3, TYW5, UBE2D2, UBE3B, UBOX5, UCK1, UGDH, UGP2, UNC13B, UQCC2, USP20, USP24, USP33, USP34, USP39, USP42, USP43, USP44, UTP20, UTRN, UTS2B, VAMP4, VAMP5, VAPA, VAPB, VAV3, VCP, VGLL4, VPS13B, VPS26C, VPS50, VPS54, VPS72, VPS8, VSX1, VWA5B1, WARS2, WDFY2, WDPCP, WDR20, WDR37, WDR47, WDR59, WDR93, WEE1, WIF1, WIPF1, WIPF2, WNK1, XAF1, XKR4, XPNPEP1, XRCC6, YEATS2, YES1, YLPM1, YME1L1, YPEL4, YTHDF1, YTHDF2, ZBED4, ZBTB37, ZBTB39, ZBTB8B, ZC3H18, ZC3H6, ZC3H7B, ZCCHC10, ZCCHC9, ZDHHC20, ZDHHC7, ZFP69, ZFPL1, ZFYVE1, ZMAT2, ZMYND11, ZMYND15, ZNF143, ZNF18, ZNF19, ZNF23, ZNF385D, ZNF521, ZNF536, ZNF569, ZNF827, ZNF831, ZNRF1, ZNRF2, ZSWIM4, ZSWIM5, ZYG11A
